Paper: PMC12169798
Gene lists read by software from the paper's tables and supplementary files (Rummagene). Names were converted to human gene symbols, whatever the organism studied; row order is not kept.

Column: nen-2025-0115-0005-541346.nxml-Table_1-Symbol; nen-2025-0115-0005-541346.nxml-Table_1-Gene_ID; nen-2025-0115-0005-541346.nxml-Table_4-Gene
Genes (11): MEN1 TSC2 CHEK2 PTEN ARID1A MUTYH MTOR SETD2 ATRX DEPDC5 DAXX

Column: nen-2025-0115-0005-541346.nxml-Table_6-Gene
Genes (7): PTEN ATRX SETD2 TSC2 MEN1 CHEK2 MTOR
